Source: Rummagene, which extracts columns of genes from supplementary tables. Genes are given as human symbols even where the study used another organism, and not in the table's order.

Genes (16): TXLNG VCX TMSB4X ZFX PCDH11X XKRX USP9X STS TGIF2LX TBL1X EIF1AX NLGN4X MXRA5 DDX3X AMELX PRKX
Column: pgen.1010231.s038.xlsx-Sheet1-Gene_name_X
Caption: There are 19 NPR genes with homologs on X and Y (**S3 Data**)  Homologous genes in the non-PAR regions of both X and Y, using biomart from ensembl build 38.(XLSX)  Click here for additional data file

Genes (11): TMSB4Y ZFY DDX3Y USP9Y EIF1AY TBL1Y AMELY NLGN4Y TGIF2LY VCY PCDH11Y
Column: pgen.1010231.s038.xlsx-Sheet1-Gene_name_Y
Caption: There are 19 NPR genes with homologs on X and Y (**S3 Data**)  Homologous genes in the non-PAR regions of both X and Y, using biomart from ensembl build 38.(XLSX)  Click here for additional data file

Paper: PMC9187127
